Paper: PMC10354251
Source: Rummagene, which extracts columns of genes from supplementary tables. Genes are given as human symbols even where the study used another organism, and not in the table's order.

Column: fmed-10-1173616.pdf-3-Model; fmed-10-1173616.pdf-6-Unnamed_0; Data_Sheet_1.docx-1-Unnamed_0; Data_Sheet_1.docx-2-Unnamed_0; Data_Sheet_1.docx-3-Unnamed_0; and 4 more
Caption: Table 1. The dataset generation and curation process is presented with more detail in **Supplementary material**  Click here for additional data file
Genes (9): CST7 CST4 CST6 CST3 CST5 CST2 PIEZO2 CST1 TPM2
